Paper: PMC3922809
Source: Rummagene, which extracts columns of genes from supplementary tables. Genes are given as human symbols even where the study used another organism, and not in the table's order.

Column: pone.0088367.s001.docx-3-Ensembl_ID
Caption: seven patients were collected from patients undergoing routine screening colonoscopy (see Table S1 in **File S1**)  This file contains Tables S1, S2, S3, S4, and S5 and Figures S1 and S2. (DOCX)  Click here for additional data file
Genes (70): ONECUT2, PDZK1IP1, CIDEC, VSIG1, MLPH, MUC17, SULT1C2, HTR1D, TRIM29, TFF1, TFF2, SDR16C5, DUSP4, DSG3, S100P, TCN1, XKR9, MUC2, PI3, MDFI, ALDOB, NPSR1, HOXB13, TACSTD2, SLC6A20, CLDN2, APOB, PRSS22, TM4SF4, ST3GAL4, VNN1, CTSE, MUC5AC, KLK10, GJB3, KRT7, PDX1, MYEOV, MUCL3, AQP5, ZIC5, CXCL11, NXF3, FIBCD1, CLDN1, SEMG1, CEACAM18, DUOXA2, TM4SF20, TMEM92, EPHX4, CXCL1, PSCA, DUOX2, HBA1, KIAA1549L, KLK7, CDH3, HBA2, KLK11, STYXL2, RAB3B, REG4, ANXA10, SERPINB5, GJB5, KLK8, GJB4, NTSR1, ZIC2

Column: pone.0088367.s001.docx-3-Gene_Symbol
Genes (70): TACSTD2, S100P, PRSS22, PDX1, TMEM92, MUC2, CXCL11, PSCA, SLC6A20, TFF2, GJB5, CLDN1, DUSP4, KLK10, KLK8, VNN1, GJB4, KLK7, CEACAM18, SULT1C2, ZIC2, NTSR1, KLK11, MUC17, REG4, ONECUT2, ANXA10, PDZK1IP1, EPHX4, MYEOV, CIDEC, ST3GAL4, HOXB13, TM4SF20, DUOXA2, PI3, NPSR1, MDFI, SDR16C5, APOB, TFF1, TCN1, DSG3, CTSE, TRIM29, CLDN2, GJB3, AQP5, HBA2, TM4SF4, CXCL1, SERPINB5, MUCL3, ALDOB, KRT7, NXF3, VSIG1, SLC6A14, KIAA1549L, RAB3B, HTR1D, XKR9, DUOX2, SEMG1, CDH3, HBA1, FIBCD1, MUC5AC, MLPH, ZIC5

Column: pone.0088367.s001.docx-4-ENSG00000125207
Genes (64): CXCL8, LYPD5, HBB, ANXA1, TNS4, CD55, KLK6, CXCL2, MYOM3, IRX2, CXCL9, CD82, MDK, SPNS2, ONECUT3, PLAAT3, GRIN2D, OLFM3, FABP6, CDA, IL33, C1QTNF8, MYRFL, TFAP2A, TNFSF15, S100A11, CEACAM6, KLHL30, MYBPC1, MSLN, PLLP, TTC9, NMUR2, CREB3L3, SYT12, SEMG2, ANXA3, CCL20, MTCL1, TRNP1, SLC7A11, IRAK2, CXCL3, RGS2, CA9, SLC15A1, GALNT6, LCN2, APOBEC1, CAPN11, MEGF6, MUC3A, DUOXA1, FADS2, C4BPB, CGREF1, FOXQ1, MUC6, DCDC2, SLCO1B3, PHLDA1, IL1RN, FREM1, SSTR5

Column: pone.0088367.s001.docx-4-PIWIL1
Genes (65): PLLP, FOXQ1, MUC3A, C4BPB, MDK, IRX2, SLCO1B3, MSLN, ANXA3, IL1RN, MTCL1, MYOM3, ANXA1, CXCL2, FADS2, CA9, CEACAM6, MYBPC1, CDA, GRIN2D, GPIHBP1, NMUR2, TNS4, CXCL3, APOBEC1, KLHL30, TFAP2A, CD55, ONECUT3, LCN2, HBB, LYPD5, CD82, IRAK2, CAPN11, FABP6, GALNT6, RGS2, TRNP1, SYT12, SLC7A11, CXCL9, CREB3L3, DCDC2, CCL20, KLK6, MYRFL, SSTR5, CGREF1, IL33, PHLDA1, TTC9, S100A11, PLAAT3, MUC6, DUOXA1, TNFSF15, MEGF6, SPNS2, SEMG2, C1QTNF8, FREM1, OLFM3, CXCL8, SLC15A1

Column: pone.0088367.s001.docx-5-ENSG00000160183; pone.0088367.s001.docx-5-TMPRSS3
Genes (61): PSORS1C1, GALNT9, SMOX, ADGRF1, NAT8, INHBA, CEACAM8, UBD, TNFRSF12A, CFAP251, GRAMD1B, STRIP2, PAX9, SLC28A3, ME1, MMP1, APOL1, KDELR3, LMTK1, TM4SF1, PPP2R2C, PLA2G4C, FGF2, AHNAK2, IL1B, SLPI, TESC, DUOX1, MMP7, DUSP5, SH3TC2, S100A6, ETV4, MTTP, ADGRG6, IRS1, PTAFR, CARD6, CYP3A4, TPM4, NMNAT2, RHOD, MUC13, NR0B2, ACHE, KCP, GPRC5A, FOSL1, RGL3, CHAC1, CEACAM5, RND1, SI, TIMP1, CDSN, HBD, SLC28A2, CRIP1, AZGP1, SIM2, C2CD4A

Column: pone.0088367.s001.docx-6-ENSG00000180061
Genes (62): PDZK1, SSUH2, MET, TRIM7, TOP1, GRHL1, PRDM8, OR2I1, FEZF1, AGR3, CDC42EP2, MMP10, ZNF200, BMAL2, GIPR, TFAP2C, HBEGF, C6orf141, IRX3, EPS8L1, IFNE, PDE10A, GRHL3, FRAS1, RASSF10, SERPINE2, OTX1, SHH, FBXW10, B3GALT5, PLCXD1, IRS2, TM4SF5, MATCAP2, SLC4A11, MAFF, RTN4R, CREB3L1, SULT2B1, CYP2S1, RNF39, NABP1, MYRF, EPHB1, ATG9B, AJUBA, C8orf74, EREG, CEMIP, TRIM72, SERPINB8, IQANK1, CAPN6, ATOSB, ZG16B, CCNO, ITGA2, SULT1C3, RIPK3, SAA1, EPHA2, SPINK5

Column: pone.0088367.s001.docx-6-TMEM150B
Genes (62): TM4SF5, EREG, SERPINE2, GRHL1, PRDM8, ATOSB, SULT2B1, PLCXD1, FOXD1, ZG16B, SPINK5, CYP2S1, TOP1, OR2I1, MET, EPS8L1, CEMIP, MAFF, B3GALT5, SULT1C3, GRHL3, MYRF, ITGA2, CAPN6, RIPK3, SERPINB8, AJUBA, C8orf74, EPHA2, SAA1, FBXW10, SSUH2, IFNE, ATG9B, FRAS1, C6orf141, CDC42EP2, PDE10A, RASSF10, HBEGF, IRS2, MATCAP2, OTX1, FEZF1, SLC4A11, AGR3, BMAL2, ZNF200, IRX3, TFAP2C, PDZK1, TRIM72, EPHB1, MMP10, RTN4R, SHH, CREB3L1, GIPR, NABP1, CCNO, RNF39, TRIM7

Column: pone.0088367.s001.docx-7-ENSG00000161249
Genes (53): RPGR, AREG, GOLGA7B, KLK13, MSX2, AQP9, TMEM253, ARHGAP29, PARD6B, CFAP46, STX1A, RRAS, PSORS1C2, ARFGAP3, GATA4, ULBP3, ADM2, CCL22, UNC13D, CATSPERB, SYTL5, CHI3L1, ST3GAL1, AGR2, PHLDA2, TM6SF2, MARCKSL1, ERO1A, LAMC2, CIMIP2C, SEC14L1, MYPN, GPRIN1, NEBL, IL22RA1, ABCA13, C1RL, RHOBTB1, CXCL16, SCEL, DPP4, KCTD1, BTNL9, HAPLN4, ISG20, SOD3, GDF15, PLEKHN1, BACE2, GCNT3, ADAMTSL5, BHLHE41, THRB

Column: pone.0088367.s001.docx-7-DMKN
Genes (57): ADAMTSL5, SEC14L1, KCTD1, BHLHE41, NEBL, GCNT3, BTNL9, PARD6B, CEACAM20, CFAP46, RPGR, TM6SF2, ADM2, PSORS1C2, THRB, RRAS, ABCA13, ARFGAP3, SYTL5, CXCL16, CATSPERB, SOD3, BACE2, GPRIN1, DPP4, PLEKHN1, MARCKSL1, RHOBTB1, ARHGAP29, IL22RA1, GOLGA7B, PALM2AKAP2, STX1A, MSX2, TMEM253, CCL22, GATA4, AQP9, C1RL, AREG, MMP12, ST3GAL1, ERO1A, ZNF488, PHLDA2, AGR2, LAMC2, MYPN, ISG20, CIMIP2C, UNC13D, SCEL, CHI3L1, HAPLN4, GDF15, ULBP3, KLK13

Column: pone.0088367.s001.docx-8-ENSG00000163064
Genes (68): LAMP3, PLIN3, MYOF, SRD5A3, IFIT3, C11orf24, MEIS2, EGR1, HS6ST2, RHOF, PLAUR, AADAC, DDIT4, PLXNA3, DNAH2, ALPG, PLBD2, SAMD9L, C17orf67, TMC7, KRT80, TNFRSF11B, MUC12, GP6, SPTBN2, RAPGEF3, CNN2, GABRP, PRRX1, SOBP, APOD, GALNT5, UNC5CL, QSOX1, BHLHE40, ARSJ, SFXN3, CYP3A5, GRINA, TP73, SLC2A1, KIFC3, C12orf75, CXCL10, NOS2, LMO4, ACY3, BNIP5, PLA2G3, SIK1, FSCN1, LPGAT1, DBNDD1, LDLR, ALDH3B1, CPS1, CYP3A7, CCDC120, NPTX2, BAIAP2L1, CREB5, KCTD14, PITPNC1, LMO7, F5, PPP1R13L, KRT15, CEACAM3

Column: pone.0088367.s001.docx-8-EN1
Genes (69): ALPG, HS6ST2, PPP1R13L, PITPNC1, KRT80, MUC12, KRT15, C12orf75, MEIS2, SRD5A3, FSCN1, CYP3A7, C17orf67, NPTX2, BHLHE40, ARSJ, GALNT5, F5, PLBD2, DNAH2, KCTD14, DBNDD1, PLXNA3, CNN2, CYP3A5, LAMP3, GRINA, CPS1, PLA2G3, EGR1, IFIT3, PLAUR, SPTBN2, LMO4, TNFRSF11B, AADAC, SLC2A1, BNIP5, GRIN2B, TP73, SAMD9L, SFXN3, TMC7, BAIAP2L1, C11orf24, QSOX1, DDIT4, KIFC3, APOD, SOBP, LPGAT1, NOS2, CREB5, LDLR, RAPGEF3, CEACAM3, CCDC120, CXCL10, RHOF, UNC5CL, ACY3, GABRP, ALDH3B1, PRRX1, LMO7, PLIN3, GP6, MYOF, SIK1

Column: pone.0088367.s001.docx-9-ENSG00000204429
Genes (64): TRIM47, PDP1, FAIM2, BCL2L1, S100A2, RAMP1, GLRX, ASPHD2, ADAMTS4, CHST4, GBP3, CHRM3, PRODH, SHB, PLAAT4, CHST5, SPRY4, ACP3, SEC24D, MAOB, ANG, FFAR4, TSPAN8, ADM, SERPINB6, CX3CL1, EVX1, CLDN12, SPIRE1, ARHGEF4, KRT19, CHST6, ZFAND2A, MPP3, TPK1, NR4A2, LRRIQ4, SAA2, GK, CXCR2, PPL, SLC30A7, TGM2, PRAC1, LATS2, SMIM31, FCHO1, HKDC1, TFF3, MMP14, RSAD2, PLAC8, ABHD2, BAG3, GPT2, IL17REL, C4BPA, PPA1, TENM4, AMOTL2, GZMA, EIF5A2, TRIM16, CCL2

Column: pone.0088367.s001.docx-9-RP11-1E11_1
Genes (63): ADAMTS4, IL17REL, MPP3, CHST4, PLAAT4, CLDN12, TGM2, PPA1, EIF5A2, LRRIQ4, EVX1, TRIM16, SEC24D, ACP3, GBP3, PRAC1, TPK1, PRODH, FFAR4, TFF3, ASPHD2, CCL2, ANG, ZFAND2A, SPIRE1, GK, TRIM47, CHRM3, BCL2L1, CX3CL1, BAG3, ABHD2, RSAD2, SLC30A7, TSPAN8, CXCR2, SHB, PDP1, KRT19, SERPINB6, S100A2, RAMP1, GLRX, FAIM2, SAA2, CHST6, MAOB, ARHGEF4, MMP14, AMOTL2, NR4A2, LATS2, PLAC8, C4BPA, GPT2, HKDC1, FCHO1, GZMA, ADM, CHST5, SPRY4, TENM4, PPL

Column: pone.0088367.s001.docx-10-ENSG00000111962; pone.0088367.s001.docx-10-UST
Genes (74): PITX1, ALDOC, GFUS, CREB3L2, SLC16A4, HCAR2, NPAS2, RAB36, ZNF165, TMC5, SAMD9, GDPD5, IFNLR1, BICD1, HOMER1, RHBDF1, AP1S3, CCN1, COL17A1, ZFPM1, ACY1, OTUB2, MSMO1, ITGB4, ANO1, FOXA2, XDH, GBP1, KCNH8, SEMA4B, MXD1, NECTIN4, TPP1, MAP3K5, INPP1, ST6GALNAC6, RAB37, PERP, RAB27B, C2CD4B, NOCT, NNAT, S100A9, NWD2, SESTD1, LIPH, TIMP2, TSPAN5, RHOBTB2, BMP7, SLC9D1, GALE, KCNK6, IDO1, TBX10, WWC1, AGRN, ARHGEF10, APOL2, AGT, ETV7, TNFSF14, RAPH1, SOCS3, NR4A3, CCN2, CAPN8, PIM1, ATP13A2, FPR1, CALB2, SLC25A29, S100A8, EVPL

Column: pone.0088367.s001.docx-11-ENSG00000171903
Genes (65): CEP295NL, HOXA13, GBP4, WARS1, CRYBG2, RASGRF2, SNX9, ICA1, SLC38A11, HCAR3, ADAM9, SPATA12, DUSP6, HS3ST1, TRIM31, PNMA1, TNFRSF10B, C1orf116, CELSR3, DDX60L, NUP62CL, NT5DC3, TCIM, SLC5A1, ZNF841, ZFP36, CLCF1, ELOVL7, KIAA1217, MACC1, PTPRN2, ANTXR2, FCN1, FHL2, TUBB2A, ERRFI1, ZC3H12A, EMP1, ANXA2, ZMYND15, CDKN1A, ACER2, TENT5A, TBX3, KIAA0040, FRY, GNPNAT1, SCD, PTPN13, TLCD3A, XAF1, ENTPD3, FER1L6, TSPAN1, DHRS9, SLC17A5, ALDH1L1, TMEM163, ANKRD22, DAPP1, IL18, LPCAT1, ATF3, SEC24A, TGFBI

Column: pone.0088367.s001.docx-11-CYP4F11
Genes (64): IL18, LPCAT1, TMEM163, HS3ST1, ZFP36, XAF1, TCIM, WARS1, SNX9, HCAR3, DUSP6, DDX60L, TRIM31, ZNF841, CLCF1, FHL2, ZMYND15, FER1L6, SLC5A1, FRY, CELSR3, CRYBG2, DHRS9, HOXA13, RASGRF2, TENT5A, GNPNAT1, SEC24A, TLCD3A, ATF3, SCD, CDKN1A, FCN1, KIAA1217, ICA1, ANTXR2, ELOVL7, PTPRN2, TBX3, ANXA2, SLC17A5, EMP1, NUP62CL, MACC1, PTPN13, PNMA1, TSPAN1, ADAM9, ACER2, DAPP1, SPATA12, C1orf116, ZC3H12A, TUBB2A, ANKRD22, ALDH1L1, GBP4, TGFBI, NT5DC3, ERRFI1, TNFRSF10B, SLC38A11, KIAA0040, ENTPD3

Column: pone.0088367.s001.docx-12-ENSG00000207389
Genes (71): ORAI3, ENTPD8, LIMCH1, S1PR3, ALCAM, ICAM1, IL1R2, LPIN1, SQLE, CDHR2, PLEKHM1, PPP4R1, MELTF, NHS, PLEC, PARP14, FOXP4, PLXNB2, PODXL, PFKFB3, ASS1, TOR4A, MST1R, SLC6A6, SOWAHC, TBC1D8, TINAGL1, STOM, FA2H, TMEM165, GDA, BIRC3, ADCY4, MAL2, C1GALT1, MAP2K3, TJP2, HELZ2, IRF1, MFSD2A, SGMS2, CSF3R, LRRC8A, NECTIN2, TRIB2, GALNT3, MCFD2, AFAP1L2, SLC1A1, CASP10, DAPK1, SPINK4, MXRA8, MNMIP1, OAS3, SLC35F6, PRRT2, PCSK9, NFKBIZ, STARD4, PGAP1, IL1A, CD59, TRIM40, LRP10, ALS2CL, CA13, PDLIM7, CD276, KCNJ15, AHR

Column: pone.0088367.s001.docx-12-RNU1-4
Genes (71): GDA, GALNT3, SLC35F6, SQLE, FOXP4, LRRC8A, CASP10, OAS3, MNMIP1, AHR, RNASE4, ALS2CL, CD276, AFAP1L2, BIRC3, MAL2, PFKFB3, KCNJ15, PGAP1, DAPK1, IL1R2, NHS, PDLIM7, PLEKHM1, NECTIN2, C1GALT1, CDHR2, IL1A, SPINK4, MAP2K3, MXRA8, TOR4A, S1PR3, ICAM1, LRP10, TMEM165, TRIM40, ORAI3, ENTPD8, ADCY4, MCFD2, TRIB2, LPIN1, SLC1A1, PARP14, NFKBIZ, FA2H, ASS1, PLXNB2, MELTF, MFSD2A, TBC1D8, STOM, MST1R, PLEC, STARD4, ALCAM, CA13, TJP2, PPP4R1, CASTOR2, PRRT2, CSF3R, CD59, PCSK9, IRF1, SGMS2, SOWAHC, LIMCH1, TINAGL1, PODXL

Column: pone.0088367.s001.docx-13-ENSG00000167723; pone.0088367.s001.docx-13-TRPV3
Genes (70): ACSM3, CD274, CDX2, PRR5L, SCARA5, LRP12, NDRG1, ME2, PPFIA3, UTY, GABRA2, CDCA7L, TMEM38B, GSTA1, TRMT9B, CEACAM7, MT1X, WNK2, SLC22A5, ALDH1A1, LDHD, JAK3, ACAT1, PDK2, CFD, PBLD, PXMP2, SGK1, DES, PHLPP2, EFNA5, EDIL3, ZBTB10, MT1F, AKAP19, MOGAT2, HMCN2, BMF, SPMIP4, SH3BP2, OPN3, CHRDL1, VAV3, PTGR1, ZDHHC23, PKIB, MAP7D2, GLIPR2, ABCB11, ACSS2, HADH, SYNM, RNLS, MAOA, MNT, GUCA2B, SH3BGR, FLYWCH2, KLF6, AQP7, CRYL1, PGM1, BSG, SLC35G1, ENTPD5, FDCSP, GFOD2, TNXB, CCL8, PBX1

Column: pone.0088367.s001.docx-14-ENSG00000049246
Genes (70): C3orf85, IQCM, TSPAN7, APOE, MB, CES3, MATN2, CLIC6, CNTN3, ANO7, TLCD4, CDH19, PPP1R3C, CYP2C18, PLCD1, PLOD2, SLC25A33, PRKG1, MARK1, SHROOM2, RPS4Y1, AGFG2, CRACR2A, NXPE4, MROH2A, BCL2L15, EDN2, SDR42E1, SLC23A1, FAM50B, PPP1R14C, RMDN2, GUCA2A, KCNMA1, ARHGAP20, CDHR1, MUC5B, MPP7, PMFBP1, FAM135B, RASL11A, APOBEC3A, REG3A, LRRN2, CNNM2, TMT1A, HSPA2, MCOLN2, SLC20A1, PROM2, ANKDD1B, SEMA6D, CAPN13, SH3BP1, L1CAM, ATP13A4, TAT, TIGD6, CNR1, PTGDR, SATB2, MAB21L4, RPS6KA6, PAQR5, UGT2B15, STOX2, MTARC1, MAP2K6, MT1G, PPARGC1A

Column: pone.0088367.s001.docx-14-PER3
Genes (70): SLC20A1, MT1G, PLCD1, PPP1R14C, TIGD6, PPP1R3C, CAPN13, CDHR1, FAM50B, RASL11A, RPS6KA6, REG3A, BCL2L15, PRKG1, PROM2, MTARC1, MAB21L4, GUCA2A, RPS4Y1, LRRN2, ARHGAP20, MROH2A, APOE, TMT1A, MB, UGT2B15, MARK1, MUC5B, DHRS11, HSPA2, SLC25A33, CYP2C18, SATB2, L1CAM, SLC23A1, CLIC6, ATP13A4, NXPE4, MATN2, RMDN2, MAP2K6, MCOLN2, ANO7, SH3BP1, PTGDR, PAQR5, PPARGC1A, ANKDD1B, PMFBP1, KAZN, KCNMA1, CES3, SHROOM2, CDH19, EDN2, TLCD4, SEMA6D, CNNM2, CNTN3, SDR42E1, CNR1, AGFG2, APOBEC3A, CRACR2A, STOX2, TAT, TSPAN7, PLOD2, FAM135B, MPP7

Column: pone.0088367.s001.docx-15-ENSG00000131773
Genes (62): SEMA5A, SMIM2, BRINP3, HSD11B2, GCG, DSCAML1, SFRP1, GPT, DNAI4, ERBB4, TMEM236, CDK20, ABCG2, SLC39A5, ARHGAP44, AZIN2, SH2D6, LIN7A, SLC51B, PYY, CLDN8, DMRT2, CYP2C9, SOWAHA, FGFR2, SELENBP1, ELAPOR2, SVOPL, SLC13A2, LRRC7, UGT2B17, SLC26A3, GSTA2, MT1M, ACSF2, SCNN1B, TNNC2, YBX2, ENTREP2, DAO, SEC14L5, NRXN1, ASAP3, KDM5D, VLDLR, AIFM3, GRIK3, NCKAP5, SST, CNTN4, COL6A5, MFAP3L, MYEF2, CYP27A1, SLC2A5, MT1HL1, GPR15LG, CKB, CES1, TEX11, ACVR1C, OTUD7A

Column: pone.0088367.s001.docx-15-KHDRBS3
Genes (62): TEX11, NRXN1, GSTA2, MT1HL1, ASAP3, LRRC7, CES1, ARHGAP44, TNNC2, ELAPOR2, SEMA5A, SELENBP1, ACSF2, ACVR1C, CYP27A1, DNAI4, GPR15LG, SMIM2, PYY, FGFR2, SLC2A5, UGT2B17, SCNN1B, ERBB4, MFAP3L, CKB, DSCAML1, ABCG2, CNTN4, BRINP3, SLC39A5, SLC26A3, DMRT2, SFRP1, MYEF2, CLDN8, FCGBP, VLDLR, AIFM3, LIN7A, HSD11B2, SLC13A2, SVOPL, SLC51B, COL6A5, DAO, GPT, CYP2C9, MT1M, NCKAP5, SH2D6, SOWAHA, ENTREP2, GRIK3, CDK20, SST, KDM5D, SEC14L5, TMEM236, OTUD7A, GCG, YBX2

Column: pone.0088367.s001.docx-16-ENSG00000179750
Genes (65): GXYLT2, DRD5, PCSK2, PDE6A, CCNJL, STMND1, MT3, MT1H, PLP1, SLC6A9, UGT1A9, MT1A, ETNK1, KLK3, SLC38A4, CHGA, UGT1A6, URAD, WSCD1, PCK1, PKHD1, MEP1B, VEPH1, SLC51A, CA7, ASPA, TMEM132B, NEUROD1, CA1, PTPRD, SLC4A10, SPATA31E1, ESRRG, HSPB3, EPB41L3, CA4, SCUBE2, KANK4, ADH1B, CHRNA1, SCN9A, UGT1A7, IGFBP2, NR1H4, CHGB, NETO2, SLC19A3, FGF10, MS4A12, LRRC26, NEURL1B, GCNT2, MROH7, MKRN3, TRPM6, NEU4, ASPG, CA2, OTOP2, BEST4, SSTR2, HSD3B1, MSI1, HTR4, CYP2C19

Column: pone.0088367.s001.docx-16-APOBEC3B
Genes (65): ASPA, NEUROD1, NEURL1B, UGT1A7, MT1A, PKHD1, CA7, UGT1A9, CA2, CHGB, NEU4, PCK1, CYP2C19, GCNT2, GXYLT2, KANK4, SPATA31E1, TRPM6, ASPG, BEST4, ESRRG, SCN9A, CA1, NETO2, PLP1, MEP1B, DRD5, ETNK1, SSTR2, WSCD1, CHRNA1, SLC38A4, PCSK2, HSPB3, CHGA, EPB41L3, SLC4A10, PDE6A, PTPRD, TMEM132B, MT3, UGT1A3, SLC19A3, FGF10, UGT1A6, HTR4, MKRN3, VEPH1, MT1H, MSI1, MS4A12, CCNJL, LRRC26, HSD3B1, NR1H4, CA4, URAD, SLC6A9, KLK3, SCUBE2, UGT1A5, IGFBP2, ADH1B, OTOP2, MROH7

Column: pone.0088367.s001.docx-17-ENSG00000203685
Genes (62): BMP3, TPH1, ADH1A, CNTFR, OGDHL, ELAVL2, HEPACAM2, ADH1C, TMIGD1, CD177, EDA, SUGCT, FAM3B, SLC6A4, KCNG3, DPP10, SLC9A3, UGT1A8, SLC30A10, HMGCS2, CLCA1, PCDH11Y, TMEM72, CWH43, ADTRP, SLC39A2, PITX2, PRKAA2, SLC37A2, MOCS1, SLC14A2, G6PC1, GRIN1, PTPRT, PDE3A, EYA2, AQP8, GBA3, ATOH1, UGT1A4, SLC26A2, GPC3, DMRTA1, SLC17A8, BEST2, B4GALNT2, NPY1R, KCNV1, UGT1A10, POPDC3, HAVCR1, PRKG2, ZG16, USP2, ADGRV1, HSD3B2, ROS1, TRIM9, GABRB2, UGT2A3, CHP2, KLF8

Column: pone.0088367.s001.docx-17-C1orf95
Genes (62): GBA3, G6PC1, USP2, CD177, TMEM72, CNTFR, SLC30A10, CLCA1, AQP8, FAM3B, GRIN1, HAVCR1, GABRB2, UGT2A3, SLC39A2, TPH1, SLC37A2, KCNV1, POPDC3, ZG16, TMIGD1, PRKAA2, KLF8, HMGCS2, ADH1C, ATOH1, BMP3, SLC14A2, HEPACAM2, PCDH20, DPP10, ADH1A, SUGCT, EDA, PDE3A, SLC17A8, PRKG2, NPY1R, UGT1A10, MOCS1, SLC9A3, UGT1A4, GPC3, KCNG3, PCDH11Y, ELAVL2, ADGRV1, PTPRT, DMRTA1, EYA2, SLC6A4, B4GALNT2, CWH43, SLC26A2, UGT1A8, BEST2, HSD3B2, TRIM9, ROS1, OGDHL, ADTRP, PITX2

Column: pone.0088367.pdf-1-FDREnsembl_ID
Genes (42): SERPINB5, AQP5, KLK11, REG4, GJB5, DUSP4, VNN1, MUCL3, HTR1D, TFF2, PI3, MUC5AC, VSIG1, DUOX2, TFF1, FIBCD1, ST3GAL4, CLDN1, CTSE, S100P, KLK7, SLC6A20, SDR16C5, GJB4, RAB3B, ANXA10, PRSS22, MUC17, SULT1C2, XKR9, KLK10, TRIM29, TACSTD2, APOB, CDH3, KRT7, ALDOB, DUOXA2, PSCA, HOXB13, CIDEC, TM4SF4

Column: pone.0088367.pdf-2-FDREnsembl_ID
Genes (7): CXCL1, PDZK1IP1, CEACAM18, ZIC5, ONECUT2, MDFI, NXF3
